Paper: PMC10602567 (part 1 of 5)
Gene lists read by software from the paper's tables and supplementary files (Rummagene). Names were converted to human gene symbols, whatever the organism studied; row order is not kept.

Column: ADVS-10-2301868-s001.xlsx-in_vivo-gene
Caption: Supplemental Table 5  Click here for additional data file
Genes (854): FOS, FANCA, XRCC2, NASP, LY6E, ITGAE, NUCB2, HSPA1B, HMGB1, CCDC88A, TNC, SF3A3, TXN, ATF7IP, MORF4L2, DYNLL1, CALM2, HSPD1, TGM2, DEPDC1, XRCC6, SPON2, SPARCL1, TSC22D2, PSMC3, HELLS, ANKRD36, CSTF3, CTNNAL1, ATAD2, TMEM106C, AKR7A2, LMO7, WNT5A, FUS, LMNB2, AURKB, GSTP1, CKS2, CLEC11A, ECM1, IER3, TUBB4B, DNAJA1, YWHAH, PTTG1, TYMS, BTG2, PSME1, CXCL13, ACTB, GMPS, DUT, TUBB6, GBP4, ARC, STAT1, KIF23, PLAAT4, FAM111A, SSRP1, HMGXB4, PLSCR1, GGH, BIRC5, TNFAIP2, ISG15, APOLD1, RBBP4, KNSTRN, CEP15, MYL9, MAP3K1, S100A6, LBR, HLA-B, RHOA, LIMS1, PTMS, DKK1, KDELR2, CCN1, UQCC2, NUDCD2, HMMR, PRSS23, MT-ND4, ASF1B, TUBA1B, CHEK1, CMC2, USP1, PIN4, CCDC18, DYNC2I2, HADH, TAP1, GOLGA8A, UBE2C, TACC3, SCLT1, MYH10, ARL4A, HPRT1, CIP2A, CENPF, MCM3, LMO4, MAD2L2, DBI, RHEB, SF3B2, RHOB, WFDC2, GGCT, KMT2A, KIFC1, MYC, CKS1B, SQSTM1, INTS6, RARRES2, NDE1, SMC1A, CKAP2, HNRNPM, HNRNPA3, KMT5A, HNRNPA2B1, DDAH2, TIMELESS, SP110, SLF1, SET, BRCA1, PLP2, CCNB1, RPA3, COL4A2, TIMP1, UBB, CEP78, MZT2B, HSPH1, KNTC1, TCEAL7, CDKN2C, TIMP3, MCM7, SAP30, CDCA2, APOL1, KLHL23, RFC2, HDGF, GNB4, HES4, HNRNPA0, MEST, HNRNPH1, NUF2, ITGA6, GINS2, NUDC, CEP192, GLRX5, LUM, MMP11, ERRFI1, SNRPD3, CFD, PLIN2, HSPE1, CDCA5, PCOLCE, PFN1, FAM111B, TUBA1A, ATAD5, TPGS2, SLC25A24, HMGB2, MNS1, LAP3, PSMA3, BTG3, PARP1, TPI1, SLC2A4RG, DTX3L, IDH2, KIF5B, ACTL6A, ING1, RANBP1, C11orf96, MT-ATP6, FOXM1, AP2S1, PHGDH, PSRC1, COL1A2, POLR2K, IFRD1, MSH6, TRIB1, TROAP, CISD2, NES, KHSRP, CDC25B, LRPAP1, ELP5, UBE2T, MAP1LC3B, NUDT15, QSER1, CDKN3, PFKL, CDK4, CCNA2, ANKRD36C, DSN1, HMGN2, N4BP2L2, CCL2, MARCKS, ENY2, MCL1, SLBP, NDUFS6, LMF2, CSRNP1, MT-CO2, MAFB, IL6, SCGB1D2, IFI35, MAD2L1, POP7, RFC1, MYBL2, GJC1, PTGES3, ADAM12, RASSF1, CEP57, DNAJB4, CNN3, HJURP, EMP1, BARD1, PSMC3IP, RRM1, HIRIP3, PSMB10, PAXX, TRA2B, MRPS11, MMS22L, UHRF1, CENPN, KRT17, GADD45A, SLFN5, SOD2, NUCKS1, MCM5, EIF5A, ISOC1, TCF19, CEP128, TNFAIP3, SLPI, CNN1, SNRPA1, SPIN1, ZWILCH, HLA-E, IFI6, BRIP1, ECT2, CENPM, SPDL1, LYRM2, HP1BP3, LMNB1, C21orf58, CHTF18, PRIM1, ADAMTS1, TOPBP1, PCLAF, CIT, SAC3D1, CCNL2, H1-1, LSM2, ASPM, COX8A, ATP5MC3, SFPQ, TUBA1C, NCAPG, CARHSP1, POLD3, IFT25, ACTR2, ETFB, NFKBIZ, IFI27, MTCL2, H1-10, ERH, PPP1CC, DTL, CEP135, SYNE2, UQCRQ, ID1, DNAJC9, H1-2, PTGDS, SUMO2, SRSF7, KLF10, KPNA2, SUZ12, RDX, DRAP1, CXCL8, JUN, MEA1, SLC2A3, KLF6, COPRS, NAP1L4, PGRMC1, NID1, PDIA6, LSM4, KLF4, RAD51AP1, RAD21, MLEC, NDUFA6, ZFP36, ORC6, CCP110, DNAJB1, MYBL1, MAZ, TPM4, MAP1B, IKBIP, PTMA, HACD3, SAMD9L, SFRP1, RARRES1, PKMYT1, TAF15, TMEM97, SERTAD1, MT-ND3, TAGLN, TPM1, ARID5B, OLFM1, SLC25A5, MFAP2, TPRKB, MDK, ID3, ITGB8, SNRPF, SCARA3, GBP1, EMILIN1, TGFBI, RPA1, NAP1L1, BUB1, TUBB, CHAF1A, NUSAP1, HSP90B1, CCNL1, COL1A1, RFC3, NDUFB11, NUDT1, HNRNPAB, NCAPD3, GTSE1, MCM2, P4HB, MGME1, IFI16, NUDT21, SRSF2, LSM5, CDC6, JUND, SCOC, MT1G, CBX5, UFD1, ICMT, BRD2, THY1, FANCI, NUDT8, HLA-A, NDUFA12, KLF2, TRIR, EMP2, H1-3, ARPC5, RPS27L, FANCD2, RBBP8, PSIP1, ZGRF1, CDKN2A, RPL39L, XRCC5, MASTL, MIS18BP1, PSME2, CDK5RAP2, NEU1, ATF3, MIS18A, NTAN1, COPS3, SGO1, TAGLN2, ZWINT, TUBG1, MAGOHB, CRABP2, BEX3, MT-ND4L, UQCRH, RPP30, MYLK, APOL6, ERN1, ZCRB1, CDK2, PBK, WARS1, DHFR, NR2C2AP, MGST3, POLR2J, CDK1, RASD1, PPP1R15B, GBP2, HMGB3, NRM, DST, PSMB9, ALYREF, CENPK, MGP, MT-CO3, SPC25, MXD3, BUB1B, CSE1L, ARID1B, FAM133B, UBE2L6, ESCO2, PARP2, SULF1, BUB3, ZNF704, PRDX2, FOSB, GAPDH, IER5, SUPT16H, KHDRBS1, ANXA5, BANF1, H2AX, PIGX, PLEKHH2, GNAI2, SPARC, HMGN3, TPM3, FAM161A, LGALS1, RB1, HNRNPD, PARP14, KIF20B, MCM4, RRM2, TMPO, FDPS, H2AZ1, GEN1, MCM6, CKAP5, NFKBIA, PCNA, CENPX, DCP2, TWIST1, CCDC74A, PAFAH1B3, MT-CYB, TAPBP, LSM3, SAP18, DLGAP5, FBXO5, VRK1, COL6A3, JUNB, EGR3, ITGB1, RALY, MKI67, SAE1, CNTLN, CENPW, SRSF9, DNMT1, DIAPH3, ZFP36L2, HNRNPR, YWHAQ, H2AC20, LOXL2, ARHGAP11A, ALDH7A1, MX2, CENPU, MND1, SOCS3, LITAF, UACA, EGR1, MAFF, SKA2, RAN, VDAC3, MSH2, CAVIN3, PALLD, CACYBP, PMEPA1, KIF14, HMGN5, FABP5, PHF19, BAG3, HLA-C, RBP7, KCNE4, PARPBP, IGFBP2, PPIA, RHNO1, PHPT1, KIF22, SRSF3, CDCA4, CCT5, NR4A1, DUSP2, IRF1, CALM1, RBBP7, MT-CO1, PNRC1, THBS1, SKA3, RBMX, H2AZ2, PGAM1, TCEAL9, SNRPG, PIMREG, SMC2, NRGN, ID2, RRBP1, MT-ND1, H3-3A, SNRPB, CEP55, BRCA2, PPDPF, COL4A1, ITGB3BP, UBE2S, SNRNP40, CHMP1B, HINT1, SDC2, SNRPD1, GPSM2, ILF2, PPP1R10, HSPA1A, DDX39A, HNRNPA1, PPIH, APCDD1, IFI44L, ACYP1, APOL2, CYCS, CBX3, TMSB15A, NREP, IFITM1, NPC2, SGO2, CCDC34, MCM10, IGFBP7, CCDC14, KPNB1, SLIRP, JPT1, NUFIP2, TYMP, PXMP2, SP100, HDGFL3, RSRP1, ANP32B, SMS, EIF1, CDKN1A, ACTN1, NSD2, UBE2M, GADD45B, PPIG, RRAD, GEM, COMMD4, ILF3, ENDOG, RPRM, SNX5, HAUS1, SMC3, LCORL, GADD45G, NCAPG2, CENPH, MICOS10, CPAP, TK1, ANP32E, SERPINE1, RND3, SRP9, COL14A1, UBC, GUCY1A2, BGN, RGS16, EIF4EBP1, ACOT7, CCNB2, LIG1, MRPL51, CFL1, ANLN, VIM, PRC1, BRD7, ACTA2, IER5L, SUMO3, NDC80, PAEP, CBX1, RPA2, PRKDC, FN1, UBE2E3, COL3A1, KIF15, CKAP2L, KNL1, EIF2AK2, TECR, SMC4, TTL, KIF11, IL32, CASP8AP2, GMNN, WEE1, BCL7C, HNRNPH3, SUN2, HEXIM1, MT-ND2, TTK, COL5A2, MFAP4, B2M, EMC9, RORB, OPTN, TFDP1, ARL6IP6, CKAP4, THRAP3, ADM, CDCA7, FH, RACGAP1, TOP2A, RFC4, PLOD1, NCOA7, DCTPP1, SAMD9, DEK, KIF4A, EZH2, CALM3, BAZ1B, LMNA, BTG1, SCGB2A1, MDH1, HNRNPF, MPHOSPH9, MX1, PLK2, TRIM28, SPATS2L, KCTD12, NUTF2, MACROH2A1, MT-ATP8, CALU, EPSTI1, ELAVL1, KIF20A, YBX1, NAV2, PPP1R15A, CEP295, HTATSF1, SMARCA4, PSMB8, HMGN1, HNRNPUL1, TRIM22, UPF3B, MIDN, CDKN2D, KIF2C, GPX7, CTCF, TEX30, H2AC11, NNMT, FANCL, EXOSC8, TPX2, IER2, PIM1, GTF2A2, SRSF10, CAMTA1, CEBPB, S100A4, RBX1, CLSPN, PKM, RNF213, DTYMK, SIVA1, HINT2, NCAPD2, FEN1, MZT2A, PGP, MIDEAS, GAS2L3, ALDH1A3, PTCH1, DUSP1, APOE, PARK7, SPC24, HLTF, EBP, HSP90AA1, RABL6, WDR76, MZT1, DIO2, SFRP4, MELK, DCK, HOXA11, ASAP1, DDX11, XAF1, NAA38, PLAGL1, DBF4, CEP152, BST2, XPO1, H4C3, OAF, PA2G4, LRRCC1, VKORC1, POGLUT3, DCTN3, GLO1, BOLA3, CDC20, LHFPL6, IFIT3, HOXA10, SHCBP1, CDCA8, ARL6IP1, FTL, RASSF2, ASXL1, XRCC1, NT5DC2, CENPE, TPR, VPS29, CDCA3, STMN1, ANAPC11, C3, CKLF

Column: ADVS-10-2301868-s001.xlsx-ALI-EnAo-Unnamed_6
Caption: Supplemental Table 5  Click here for additional data file
Genes (1368): SDC4, ODF2L, PRDX6, TRIM25, APEH, GPN3, MT1X, C1S, WNT5A, ISYNA1, EMP1, MGST3, BOD1L1, APOL2, STRN3, MED13, COX7A2L, MIS18BP1, JUNB, TAP1, WFDC2, MYO1B, OASL, CKS1B, SMCHD1, STAG1, FKBP11, ID1, H2AC6, ARHGAP21, TMED9, MT-ND4, GTF2B, CCDC88A, PPP2R3B, ANKLE2, SCAF11, IER5, RPL18A, PPP2R1A, PPM1K, ISCA2, EPAS1, NUP58, DDX18, MAPKAPK2, IL17RC, HLA-E, PTBP3, CENPW, PHGDH, HAPSTR1, SALL1, SLBP, TPCN1, PLIN2, ZFHX3, CRYL1, ANKRD10, FBL, ZMYND8, HMGN2, SERPINB2, EFNA1, FARS2, MRPL14, RNF123, RRP36, SCD, SERTAD1, WEE1, IGFBP4, GIPC1, PARP9, ADAM9, MYO10, CREM, PLPP1, TPM2, ZNF451, KRT18, CTPS1, RSRC2, ATP6V0D1, OST4, CHAF1A, E2F1, ELF3, PRMT1, ANAPC15, MYADM, NCAPG, ITGB3BP, RPS6, DNAJB9, SUMO2, STMN1, SKIC3, TEDC1, UBXN11, TMEM14B, GPBP1, RTP4, PORCN, EEF1B2, CCL7, FAM53C, MRPL12, XAF1, PHKG1, RRM2, H2AX, DCTPP1, CD276, LYST, GSTO1, CFL1, RRAD, MTRR, MT1E, DYNLT3, HPF1, CLU, NR3C1, CLDN10, PLEKHA5, DCBLD2, CDKN1A, FOSL2, NR1D1, ELL2, MLF1, MAP4K4, LAPTM4B, SON, MME, CASP4, NCOA7, TMSB10, HSD17B10, S100A3, C11orf96, VRK1, MT-ND6, TMEM161A, CCL20, C1R, BLZF1, HSPA1B, IFITM1, GADD45B, CDH3, CCDC174, CLDN4, CP, BAG3, B2M, ANXA5, COL4A2, SCGB2A1, SMARCC1, ZNF638, MAN2A1, P4HA2, EEF1A1, DYNC2I2, MIDN, IFI27, PFDN5, ZNF644, TRIM38, EXOSC9, ELOB, SPG7, LRRC42, AGR2, RPL41, USP9X, COXFA4, SLC16A3, MT-ATP8, MCL1, EGR1, MT-ND1, TNFAIP3, CHD6, GLUL, ZCCHC2, MLPH, TEX30, NSMCE1, DUSP14, EIF4G1, TIMP1, USP8, SLC5A3, MYRF, GINM1, DHFR, ECPAS, BAZ1A, TCEAL9, CHMP5, VMP1, RSAD2, OSR2, IRF1, SERINC2, TUBGCP2, CALB1, CENPN, CITED2, NUDT1, TGFBI, TGIF1, TNRC6B, CACYBP, BBLN, SSR4, SGO1, RGS2, ZFYVE16, BUB1, TUBA1A, BDKRB1, USP53, EIF3B, TNFAIP6, LXN, RBBP6, CTSK, CDT1, SMG1, AHNAK, HIP1R, TRAPPC4, KCNE4, TWIST1, MCM7, CD63, RBCK1, NDUFA9, SPINT2, DDB1, EGR3, MCM5, RABAC1, COMMD1, PSMC5, CHCHD6, IL1B, CEMIP, TAPBPL, CXCL2, RIMKLB, EID1, IL13RA2, FBXO32, RHNO1, GMNN, PAEP, BPTF, PGK1, NPEPPS, JMJD1C, PRIM2, DDIT3, IFT22, NTMT1, H1-3, CYB5R2, PSMD8, OAZ1, GSS, UBA1, ZMYM2, THOC7, TCF25, CCAR1, ATF3, CBX5, PSMB9, PA2G4, PRAF2, PTMS, HLA-F, FTH1, UBE2C, S100A6, EPS8L2, PFDN2, HSPA1A, MT-ND5, VCF1, MUC1, TMEM203, PRPF8, RPS3, CLSPN, MRPS10, CD320, EREG, SAT1, COX7A1, CNP, TACSTD2, TK1, EMP3, CEP350, FANCD2, CAMSAP2, IQGAP1, MEIS1, THY1, TYMS, IFI44L, NUSAP1, SLC25A3, HECTD1, SH3PXD2B, RASSF1, ISLR, COL7A1, DAD1, ITGAE, MT-CO3, BRD8, SOD1, TLE4, DUSP1, CALD1, RHOT2, CENPK, SAMHD1, SAMD9L, LSM4, HELZ2, EIF4EBP1, B4GALT2, TMEM179B, SLFN5, CCL2, ITGA2, ADNP, GPRIN3, USB1, CEMIP2, UBE2S, SPP1, DPP4, FLRT2, ARID4B, RICTOR, TMEM132A, UFD1, NR2F2, CYB5A, PDE4DIP, UBR4, SNX6, NCAPD3, ELP6, KRT8, SMC2, ELP4, TMEM220, AHI1, COL14A1, RPTOR, ITGA1, COL1A1, RPA3, UPP1, BTG3, S100A11, FANCI, RBM8A, NOA1, EPCAM, IL6ST, LIMA1, ASF1B, LRP1, LPP, SEC61G, WDR26, RNF114, LGALS3, BDP1, ADAMTS5, PCOLCE, GSK3A, RAD1, APOL6, GOLGA3, DCN, CCDC71L, FKBP3, TMEM230, FUS, FANCB, WDR83OS, IER2, CD99, IL11, MT-ND2, ZSWIM6, COMMD6, NENF, CCND3, SP110, PTGS2, FKBP7, SLC25A5, MKI67, MYLIP, LSM3, SH2B3, SGIP1, CDKN2AIP, PAPSS1, ACADVL, EIF4G3, CTNNB1, H1-10, RPS12, ZNFX1, NRG1, EPM2AIP1, IFI16, PTMA, AP2S1, ZFP36L1, GID8, RBM33, GPX7, ACTN1, TMEM101, RACGAP1, HELLS, SHISA5, HBP1, SPON2, SAMD12, TMEM205, ARLN, MCM4, SNX13, JUN, TPGS1, FXYD5, HSPE1, NINJ1, APOL1, ARL2, NRIP1, DNMT1, GTF2I, LAPTM4A, AKAP12, IFI44, SOD2, CCDC85B, FTL, SMARCA5, ANKRD37, THOP1, PTPN12, UBE2T, PHLDA2, CEP250, RERE, TXNIP, PIN4, AMD1, RAB25, GMPS, GNPAT, LIAS, TUT7, SPTY2D1, SNRPB, TMED3, EBP, RPUSD1, CEBPB, MARCKS, EIF2AK2, NPM1, PSME1, PDS5A, CST3, FNDC3A, GEM, FOXM1, EXTL2, SPAG9, CENPQ, NUFIP2, SRP72, CETN3, SPATS2L, INPPL1, POLR2B, RPS27A, SLPI, OSMR, CHEK1, SUSD3, CMPK2, ISG20, RNF113A, ATP5MC2, WSB1, MYCBP2, PHF11, PHPT1, SIGMAR1, AKAP9, OPTN, DOCK5, AP2A2, LRRFIP1, CCDC59, CARHSP1, TNFRSF12A, ZFP36, SETX, TOB1, SH3BGRL3, IFIH1, ARFGEF1, UCHL1, CCN2, RAB34, PRC1, IL6, RPS4X, H4C3, MYL9, POGLUT3, SLC39A10, GCSH, UBE2F, MCM6, COTL1, KANSL1, RPLP1, P4HA1, TRIM56, NCOR1, CTSC, DTX3L, KLF10, SEC24A, PACC1, BLTP1, PPIA, POP5, LONP2, TERF2IP, MGST1, MARCKSL1, HUWE1, PSD3, PTGES, FUOM, RBBP8, GGH, SLC38A2, PDS5B, ACTG1, HSD11B1, ITGB5, KRTCAP2, LGALS1, MMP1, RPL35, SP100, SPATA2L, MUC16, GBP1, DDX3X, CBX4, TRAFD1, CEP57, STK25, CXCL3, FN1, KDELR3, EWSR1, XPO1, S100A10, SRSF7, ASMTL, CXCL1, ATP6V0B, USP1, GALE, RALB, VCP, CCNB1, GLT8D2, CNN3, CIAO2B, R3HDM4, MMP2, PTGS1, PPIC, AKAP13, CEP70, COPA, GLIS3, TREM1, PHLDA1, GLG1, MAP3K2, ARL6IP5, TMEM59, PTTG1, MKRN1, CDCA4, PML, CDK1, OLFML3, COL6A3, KIF4A, HNRNPDL, NME4, SNX3, POLD3, IFT74, NBL1, PKIG, TNFRSF10B, CREB3L2, EGFR, RBX1, TRIM5, PSME2, KLF6, SEC24D, ITGB8, DEK, CDK13, PGP, PJA1, TPT1, NT5E, TPI1, INSIG1, IFRD1, CALM2, GTF2F2, ANO6, KLF4, SRSF3, GNS, RPS6KA3, VASN, RFC2, SEMA5A, CXCL8, TENT5A, CLSTN1, TCIM, WSB2, MFAP2, SDC2, SRSF11, ATP1A1, VPS13C, VIM, ATP2B1, ANXA1, GAPDH, RANGAP1, RNMT, TMEM256, PFKFB4, PPP1R10, DECR1, CKLF, DUSP5, LSM5, BZW1, PMAIP1, RBM42, SBF2, LRPPRC, FKBP1A, C3, KDELR1, LRP10, HOXB4, TUBA1B, CALR, UBAC1, KIF20B, UBB, A1BG, TXN2, RANGRF, HERC4, WNK1, NUCB2, SPARC, TMEM14C, DNAJB1, PDZK1IP1, PNPT1, RPL21, TMSB4X, DGKH, CD59, PRDM1, ARHGEF12, GPATCH2L, SAP18, PCNX4, GPX3, CCNB2, OAS3, BGN, BACH1, SCNN1A, LITAF, NDUFB1, RALGAPA2, IFI6, SLC39A7, CENPE, SELENOT, TUBG1, COL5A2, GSTCD, UCHL3, DNAJA1, RPL10A, SGK1, NBDY, H3-3B, CARD16, IGFBP7, MT-CO1, ECT2, IFITM3, ACTA2, COL4A1, THBS2, ZDHHC5, TRIB1, RPS2, CREBRF, F3, FGF2, TMEM106C, SMAD2, SPTBN1, ACBD5, PPP1CB, CDKN3, TMEM160, RPL30, FGFR1, LY6E, RPL10, HINT1, SHFL, DTYMK, FNDC3B, TMEM245, HAT1, RPL28, MRPL18, TUBB4B, TXNDC15, USP7, TOMM7, COXFA4L3, HOXA10, ZRANB2, TGFBR3L, SWI5, IGFBP3, MT-ND4L, KIF23, HMGB3, PBK, TXN, SLCO4A1, ATP1B3, PLCG2, MAP2K3, ODC1, PSMG1, MKNK2, APMAP, CRABP2, COPS3, THADA, ESCO2, USP14, DEPDC1, CENPF, ATP5MC3, NR2F6, FOSB, FAM133B, GBP3, ID3, ZKSCAN1, CCNL1, PARP1, NDUFB5, RCN2, PHF19, DKK1, MFAP4, EML1, SLC20A1, ANKRD11, NASP, METTL2B, EPSTI1, TFF3, MUC5B, TFPI2, NCAPH, IFIT1, TTC38, COL6A1, PPP4R3A, DDX46, LMO4, IGFBP6, PDLIM4, NRDC, ADRA2C, ABHD10, ATAD2, EIF4A2, ARHGAP29, CDC42BPA, PRP4K, FDPS, NUDC, MAFB, UQCRQ, RIGI, SHCBP1, CABLES1, NR1D2, TGM2, FAM120AOS, SLC7A2, RACK1, DPYSL3, GUK1, EIF5, RPS15A, TRAPPC1, TSC22D1, SAMD9, PAQR8, GJA1, HMMR, RPL12, CEP55, RSRP1, MMP3, COL5A1, RPL32, RGCC, PCDH7, TMEM259, MIF, PDCD5, REEP4, EP300, STYXL1, BRD2, KPNA2, RPA2, ICAM1, ARPC2, ZC3H12A, COPZ2, PEMT, ITGA11, ZBTB20, PCLAF, SELENOK, RPS14, BIRC5, VCAN, RARRES2, SERPINH1, JMY, TMEM107, SFRP1, HNRNPR, RBP1, CCDC61, AGO2, CCND1, RRM1, SERF2, BRI3, FAM120A, FBN1, SLC6A8, RPL15, MRPL22, CD81, LY6K, LUM, C12orf75, IFT20, YME1L1, RPS8, GNG11, TMEM50A, BTG1, ITM2B, SPOCK1, CENPM, DYNC2LI1, TTK, ISG15, GOLGB1, FHL2, CKS2, HACD4, SOCS3, ANLN, GBP4, RNF213, HSP90AB1, ADAR, IRF2, FAIM, CHD2, CHORDC1, CDC20, DDIT4, ASRGL1, RANBP2, CXCL5, ADAMTS1, SERPINA1, USP18, OAS1, FOS, DDX60L, MPG, ATP5F1E, ADAM10, WBP11, STC1, GLRX, CKAP2, INHBA, LMNA, NFATC2IP, RALGDS, PSAP, ASPM, RPS9, MSH2, STAT2, BST2, OAS2, LAP3, UBE2L6, MZT1, UBXN6, NCOR2, CPM, SST, PRSS22, NUP98, STAT1, CSRP2, PDHA1, ARIH1, GPX8, RHOC, CCHCR1, MKLN1, PPP1R15A, RTL8C, EIF4A3, LAMB2, MND1, DLGAP5, GRAMD1A, MT-CYB, PRKDC, DUT, KRT7, CPEB4, SERPINF1, PDGFRL, RPS13, HILPDA, ITGA6, ERP29, IGFBP2, DPT, H6PD, DYNLL1, TUBA1C, GLS, CTSB, PARPBP, MT-CO2, KNSTRN, AKAP11, PNRC1, MX1, GTSE1, ZWINT, SBNO1, ASH1L, SLC1A2, YBX3, IPO7, CD68, HMGA1, RHOB, DTD1, MAP3K5, PWWP3B, AFF4, CPQ, SMAD3, MMP14, LARP1, IL24, MMP7, INO80E, SLC39A14, SPATC1L, RGS3, PRXL2A, ATP2A2, LRR1, PDE10A, TRIM28, TAOK1, JMJD8, EMC7, ID2, TNFRSF10D, SPC24, UVRAG, JUND, HMGCS1, ECM1, FAM43A, CD24, MORF4L1, PLAT, IFI35, ACAA1, KRT10, MAP1LC3B, NUF2, MICALL2, TUBB, BARD1, SACS, VAMP5, CBY1, POU2F2, PCBD1, BECN1, PHF3, SKIC8, MYO1E, FURIN, H2AZ1, HSPD1, ZFP36L2, BTF3, PGRMC1, SEMA3B, RFC4, SYNJ2, EFHD2, SLC7A5, THOC3, MRC2, C6orf62, ECI2, UQCRB, C1orf122, ATF4, CALU, NFKBIA, SPTSSA, RPL5, CHD9, COL12A1, RND3, RIF1, TSSC4, MRPS6, REV3L, TUBA4A, VPS4A, PCM1, UTP6, ATRAID, ARPC1B, HAUS8, TNFAIP8, ZNF292, RPL13, PLAU, SPHK1, LRIG1, HMGB1, SLC44A1, HES1, CENPH, TMPO, RPL7A, MAD2L1, KLF2, TBC1D9B, FNIP1, SLC4A7, REXO2, IGF1R, NUDT16L1, MYH9, NDUFB11, NIPBL, KDELR2, POLR3K, TWIST2, NDUFB2, SRGN, MT2A, NDRG1, IRF7, IFIT3, RAMP1, CAB39, DEFB1, RCN1, RPS5, FGD4, HERC5, GSTP1, AFDN, SLC25A28, NF1, TYMP, COL18A1, STARD13, NAA50, BEX3, FANCG, SH3PXD2A, CYB5R3, HIPK3, APOD, CTNNA1, DNAJB6, DMXL2, HERC6, RUVBL2, ATAD5, ADAMTS12, CAND1, STX5, TNFRSF11B, CDC6, LAMB1, ALCAM, FEN1, GSDMD, FBLN1, NKTR, EPB41L2, STRADB, CRIM1, RPL35A, ETFB, PRMT5, SKA2, PLK2, COL1A2, PAG1, TOP2B, PTN, RBFA, YIF1A, ATM, NEFM, SSR2, C8orf34, MRPL23, BANF1, PARP14, FAM162A, GNAS, CPE, SERPINE2, ATG12, GYPC, PDGFRB, SRSF2, SYNGR1, SOCS1, CD248, SUCLG1, RNF19A, TMEM158, GNAQ, ZC3HAV1, BIRC3, RPSA, HLA-B, MCM3, PLSCR1, MT-ND3, ATXN2, ANXA2, LIF, LSR, NID2, EBNA1BP2, TRIM22, RABL3, CHD4, VKORC1, HSPH1, IER3, TAF1D, SMTN, RAD51AP1, SELENOM, ADM, ZFAND2A, RNASET2, TMEM11, DUSP6, HSPA8, ACSL3, ARMCX2, DRAP1, LDHA, MGME1, RPL6, RPL3, ANP32B, COL3A1, CSRP1, RPS3A, ORC6, ERN1, FSTL1, LRIF1, USP47, FOXO1, FGF7, HEXIM1, SNRPF, CCT4, CRK, CHI3L1, WDR1, LRPAP1, HMGB2, OSTC, YAP1, SGSM2, PSMB8, CYC1, CCNA1, POLR2C, IFIT5, RTRAF, NFAT5, ACSL4, MON2, TPX2, ZBTB21, MYL6, WASHC4, PRDX4, PSMC3IP, CDH11, PSMA3, SSC5D, TMA7, CCN1, BANP, CEP192, PIGO, NFKBIZ, SEC11A, PRRC2B, GINS2, ARL4A, ITGA5, PNP, PSMB2, COL6A2, GUCD1, HAUS1, PGAP6, PPIB, CAV1, MX2, IER5L, GPATCH2, PLAAT4, NHP2, TOP2A, SF3B1, METTL6, MT-ATP6, MYL6B, HSP90AA1, NDUFS8, PARK7, NEU1, MCRIP1, ACTB, LCN2, TIMP3, S100A4, IFITM2, AHCYL1, CLDN3, INTS6, G0S2, GPS1, CSF3, PCNX1, CDCA2, DSN1, PCNA, BSG, ING1, TPM3, SLX4IP, GDF15, CRISPLD2, TMEM45A, HMGXB3, CALM1, KRT19, GADD45GIP1, DSTN, SMC4, PLGRKT, UQCRH, ADGRA3, RARRES1, ZYG11B, NABP2, NPC2

Column: ADVS-10-2301868-s008.xlsx-stromal_cells-Unnamed_0
Caption: Supplemental Table 8  Click here for additional data file
Genes (1433): IFIH1, TKT, MT-ND1, IRF7, SRA1, PURA, CD74, EGR1, DDX3X, EIF1AX, TBL1XR1, COX6A1, MYO10, CLK1, DCN, PLXNB2, IFI44L, LDHB, ID2, STAT2, IDS, CCNI, FEM1C, HSPG2, ERICH1, CRABP2, TAB2, NDUFS8, RSBN1, CORO1C, MMP7, SSU72, LAMC2, PCDH9, FNDC3B, SWAP70, PPP3CA, PRDX1, MAP3K8, TTC3, GOLGA8A, NDUFS7, CEMIP, SEZ6L2, PPIB, DNAJA1, ESYT2, HNRNPC, TRAPPC4, CXCL3, EID1, CNOT8, HACD4, IFI44, COL3A1, ZNF638, GADD45B, TWIST2, ATP5F1A, NFAT5, NMD3, ELK4, NAPA, KDM5B, PGLS, TOP1, TCEA3, RPL23, PDIA6, TIPARP, MCL1, NDUFB11, LAMTOR3, VIM, GTF2H1, LURAP1L, IGFBP2, COX20, IFI35, OAS3, RICTOR, CCT7, KDM5C, HMBOX1, TECR, UQCRC1, MYLIP, MET, ADM, ADAR, MESD, GSTP1, MDFIC, DDX17, NSA2, COXFA4, HNRNPH1, DUSP1, CSF3, WDR26, KYNU, MRPL34, PTS, FXYD5, CITED2, SERINC1, UQCR11, ANKRD37, LY6K, PGP, SNIP1, SEC61G, PSMD1, RPS16, IGFBP3, RIF1, CPD, MANF, YWHAE, TMED3, SYT11, SMTN, SLC38A1, UPP1, RAB5C, LMNA, PLEKHA5, KLHL24, GPR183, SAP18, EZR, ZFP36L1, PGM1, CISD1, UBE2D1, SEC31A, MT-ND3, CEP170, ABHD5, RPS10, LRRFIP1, INSIG2, NR4A2, LAMP1, NR2F2, SIRT1, TYMP, IDI1, SLC25A5, NME4, EFHD2, LCN2, MX2, MDM2, BSG, ERP29, CREBRF, RPS21, GOLGB1, ZBTB20, NFKBIZ, RPN2, FKBP10, ERLEC1, APLP2, SIL1, RNF217, CANX, SEL1L, ACBD3, ASRGL1, COL12A1, NOTCH2, MRPL36, FTH1, SLC43A3, UBXN1, PFKFB3, ANTXR2, PUM1, SET, AKR1B1, TAF10, ATP6AP2, EIF3G, INTS6, NRG1, PRDX3, YWHAZ, S100A6, P3H4, LGALS3BP, NDUFAB1, DYNC1H1, GJA1, AHNAK, SLFN5, NECTIN2, ACADVL, COMT, PRELID1, CD24, SPARC, SETD5, COPS2, SLC52A2, FUS, XAF1, IL24, SYNE2, IFIT3, RPL36A, MIMS1, UGGT2, DYNLL2, PDIA3, MAN2A1, NDUFAF3, CHST2, TNFRSF10D, DARS1, RLF, GPX4, MYO1B, ING2, SNU13, PERP, FAM13A, MRPS7, ARL2, PSMD7, TACSTD2, SRGN, ARID4A, GFPT1, EXOC1, ZFAND2A, DTX3L, TMEM219, PRDX4, TRAPPC1, MAFK, FGF7, SDF2L1, ASPH, EIF3K, EIF4EBP1, MIF, ADH5, ASAH1, CFLAR, CALM1, TALDO1, ZBTB43, MRPS21, LIMA1, MGST3, GRHPR, C1S, MEF2A, NFKB1, PXN, BTG2, UQCRFS1, TET2, MSX1, PTN, CSNK1E, AIDA, TMEM91, TMEM45A, LOX, GCSH, DNAJA4, PIGT, MAP1LC3B, LTBP2, NUS1, FBL, PSME1, MYL9, PRDM2, ATP5MC3, GNB1, HINT1, RAI14, DCP2, CELF1, KDM3A, RPL31, MARCKS, TUFM, DDX50, IL13RA2, NAGLU, LUM, SLC35E1, GPX8, S100A10, SLC25A3, RPL22, SMG1, H4C8, UACA, SNX17, TNNT1, RPL36, PHF21A, RRP36, TXN, CD248, RGS2, FILIP1L, GRB10, BACH1, CHCHD7, LIPA, NR4A3, GDF15, PDLIM4, MRPL47, LRPAP1, RPL21, PNN, ARL6IP1, CTSK, VAT1, PPP1CB, PHIP, HSPB1, HSD11B1, H2AZ1, ATP2B1, NEFM, CLEC11A, POLR2K, AP1S2, UPF2, GFPT2, ASH1L, RBM33, KMT2A, HBP1, KPNB1, ATP5MC1, SSR3, UQCR10, IL11, PSMA1, SH3KBP1, TRMT112, TMEM98, C11orf96, SFPQ, MRPS6, DDX46, KLF10, ZEB2, BDH2, PGPEP1, ZNF791, DHX40, IER2, TARDBP, LEPROTL1, ATP5IF1, HLA-A, LARP6, AFF4, DDX5, POLE3, TGFBI, CD99, NUCLEOLIN, ITM2C, SUPT5H, BHLHE41, DCBLD2, ARL4A, ENO1, MAN1A1, TENT5A, RAB6A, FGD4, HMGCR, RNF149, MDK, LAMA3, QPCT, EIF4H, RAB8B, JUND, PSMG1, ATP5F1C, EGLN3, ACTN4, LAP3, MRPS16, ATP5MF, HEXIM1, PSMD8, PSMA4, EIF2A, PSMA5, TPT1, KMT2E, SERTAD1, ERRFI1, MRPL41, RC3H1, PAEP, BRD2, IFI16, C1GALT1C1, SERPINA1, SCGB1D2, TRA2B, OGT, CYBA, ATP6V0B, LAMTOR1, TPI1, UQCRQ, ZNF292, KLHL15, PTMA, TMSB10, ALDH2, YIF1A, MT-ND6, DDIT4, SPTAN1, PLOD2, PNKD, PABPC1, MORF4L2, AURKAIP1, RPL26, MAP2K2, CNOT7, PLPP1, NARF, GPRC5A, ANXA4, SLPI, ATOSA, HEXB, KLF5, SESTD1, MT2A, MRPS10, CLTB, IL1B, HACD3, LGALS8, TET1, PSMA7, STRAP, HLA-C, N4BP2L2, EGLN1, ZNF92, JMJD1C, COMMD6, LAMTOR2, TRIB1, GINM1, RASSF8, GREM2, SSC5D, RPS8, RPL39, SSR2, ZNF331, GLS, HMGCS1, PKM, IFT43, IL32, CXCL2, SLC25A36, DENND4C, ZBTB38, HUWE1, CASK, STAT1, TMBIM6, EFEMP2, DYNC2I1, YTHDC1, NME3, UBA6, NMB, COL6A1, HOOK3, ATP5F1B, CCN1, CCPG1, SAA2, QPRT, FNBP4, TMEM14C, CCDC186, TNFAIP6, SLC1A2, GBE1, ARHGAP5, B2M, MORF4L1, VEGFA, TUBB2A, RIOK3, CTR9, IGF2BP2, IL6ST, NDUFS6, LHFPL6, MGST1, ETF1, ANKZF1, SCAND1, RNPS1, CD2AP, CA12, ENO2, TIMP2, BCAT1, MARCKSL1, TCF7, GREM1, SREK1IP1, SAMHD1, SLC25A6, TPM3, ERO1A, DHX29, SRM, PCM1, LSM7, ETFB, NDUFV2, KDM7A, LDHA, ID1, CLDN7, PDXDC1, HSPA1A, IL1R1, COL27A1, TMEM123, TMEM59, EFNB2, NUDT5, TOB2, LTBP1, LCOR, TCEAL7, MAGED2, NDUFS5, MT-CO3, UQCC2, RAB11FIP1, UNC50, FOSB, CKAP4, RNF213, F2R, RER1, FSCN1, IER5L, NAA30, RBM39, COL6A2, RAB5A, CERCAM, JUNB, RIGI, PAG1, PLEKHA2, PLIN2, ME1, ARPC3, AGTRAP, SDHC, TMEM230, USP53, USP3, CD68, SRPX2, SPAG9, STK4, POLR2L, KRTCAP2, RPL27A, PWWP3B, XRN2, DPP7, WDR45B, SURF1, ITGA2, DCUN1D5, APRT, GCC2, FAM162A, JPT1, PEG10, MYO9A, CALB1, AGAP1, HIF1A, INO80D, CCL7, PSMB5, CSRP1, PMAIP1, STC1, PARP14, NDUFB10, YY1, ENG, MRPL40, SOCS1, PDE4DIP, MXD4, FKBP1A, SMOX, SMIM3, PPP1R15A, HNRNPA1, NNMT, IFITM3, NONO, SGK1, NUP58, RPLP2, TES, HK2, NKTR, TOMM7, ARPP19, DLG1, TUT7, KLF7, SDE2, BAG3, NFE2L2, MRPS34, ZNF207, KLF2, SCGB2A1, PRDX6, RCN3, ITGA3, PDCD6, ANKRD28, EIF4B, CLINT1, ANGPTL4, HYAL2, RAN, IRS2, VMP1, FCGRT, LAMB1, RPS27, H2AX, RESF1, CXADR, RSF1, CCT3, SERPINF1, AP2S1, CREB5, TFPI2, NUDT4, SAMD9, SEC24A, SH3BGRL, ITGB8, PPP1R14B, TSPO, TSPYL2, CLSTN1, SUCO, RPL13A, WASF2, NUCB2, SLC7A11, TLN1, P4HB, COX6C, SCML1, EEF2, MT-CYB, NPC1, DUSP14, COXFA4L3, CD46, PIAS2, ABL2, DRAM1, KRT10, IFI27L1, PLAT, DEK, CEBPD, C1R, HNRNPU, ARSG, PRXL2A, COPE, APPL1, COL1A1, ZBTB1, MT-CO1, PRSS3, SLC25A37, TAF1D, MRPL3, MRPL20, NRIP3, MBNL2, RPS29, FLT1, SLC5A3, HAPSTR1, TARS3, SST, PRMT2, TRIO, CRTAP, SCD, UBE2L6, CCT5, MUC1, ERP44, MRPS15, SLC6A6, HSPD1, TSC22D1, ETS2, MYL12B, QKI, APOD, PEBP1, SPCS3, SECTM1, PAICS, CCNK, CTSZ, RSRC2, IFI6, ANAPC11, SHISA5, RWDD1, GPATCH2L, CA9, LIMS1, TNS1, PPME1, CLEC2B, LY6E, TSPAN4, NIBAN2, PTPRF, KDSR, RPL10, SRSF4, AKAP13, ASS1, NR2F1, ARRDC4, H2BC5, NCOA7, ATP1B1, DHRS7, METRNL, PRKD3, JTB, SLC6A8, MYO1E, FAM107B, PARK7, LGALS3, SEMA5A, RPL38, COX5A, CDC123, PSME2, KCTD12, ATG14, CHI3L1, SLCO4A1, ZNHIT1, LAMB3, BDKRB2, PNPT1, EIF4A3, IRF1, CCL20, RCN2, IMP3, HSPA5, CDKN1A, COMMD4, FOS, TAF7, NICOL1, ADAMTS1, LASP1, RORA, TMED9, BMP2, NINJ1, ASXL1, CCNT2, SAMD4B, CALR, RPL17, MICOS10, SOX4, CREM, OAS1, NR4A1, YEATS2, IL33R, ZRANB2, CPE, H2AC6, HIP1, ITGA1, TOMM20, RHEB, DNAJB9, ARL4D, MKRN1, POLE4, ZKSCAN1, MED10, RPS11, PNRC1, BEX3, DPCD, MYDGF, SYF2, PCNP, MACROH2A1, PSD3, IFT57, SLIRP, ATP1B3, COPS9, RABAC1, IER3, HPS3, FIBP, PSMB8, ARHGAP21, SMC2, TP53I13, ATP5F1E, VAMP5, RPL35A, SPOCK1, LPP, CTSC, ALDOC, DCAF5, HERPUD1, PSMB3, ISG15, SPCS1, COX6B1, PPP1R18, CERT1, PHLDA2, MASP1, PPFIBP1, TUSC3, POLR2H, WSB1, ITPR3, IFITM1, MKLN1, RAC2, MAP3K4, NFE2L1, RPL34, IGFBP7, PLEKHA1, MRPL18, RPS17, APP, FKBP7, S100A11, CP, SFRP1, ATRAID, ARF6, STX6, MYADM, TMSB4X, RPL37A, RAB31, TANC2, GLUL, DECR1, PDGFRA, HSPA13, TNRC6B, PSMC5, PLAU, ZNF721, HK1, APOL1, CAPZB, UGDH, ADRA2C, PTTG1IP, MTR, CNOT1, ATF4, ANAPC13, MIDN, DEFB1, GAPDH, ANTKMT, TTC39C, RHOB, STC2, PLCG2, GOLGA4, MYG1, EPSTI1, COL1A2, GEM, NAA10, ING1, AKAP17A, ZNF326, BDKRB1, CXCL1, CD59, AFDN, SHFL, AGR2, DUSP6, ID4, HELZ2, RETREG2, PLEC, HLA-F, CHCHD10, H1-0, ZNF281, CRISPLD2, EMC7, RPS3A, ERGIC3, NDUFC2, PDZK1IP1, TUBA1B, JMJD6, PUM2, GADD45A, AMD1, NDUFA6, CDH11, REX1BD, PRMT1, PAPOLA, NAA38, VDAC1, RYBP, LOXL2, MSL1, FXR1, GTF2A2, COX7B, CHORDC1, TBC1D9B, EIF1, PRDX2, FIS1, NFKBIA, GABRE, RPL9, IGFBP6, ANO6, CD151, ORMDL1, FAM43A, SPEN, KGD4, REEP5, NRIP1, DNAJB1, WIPI1, DDIT3, ANKLE2, ADAMTS5, YWHAB, POLR2E, TCEA1, CHID1, NDUFB3, SECISBP2, CFL1, RBPJ, THY1, SNRPD1, QSOX1, SMS, LRRC75A, ERH, PTPRN, ECM1, ATP13A3, HSPH1, DIS3, MAT2A, TBC1D15, SLC38A2, VPS35, BID, SLC2A3, CCDC59, ALCAM, TMOD3, SSB, OGA, AK4, UFM1, FKBP11, CTTNBP2NL, SERPINE2, BNIP3, MAP2K1, DDX6, FBXO32, MXI1, AP3S1, NDUFA3, PAPSS1, RHOQ, P4HTM, PGK1, LEPROT, ZNF395, NDUFS2, REXO2, EGFL7, MT-ATP6, SLC20A1, FNIP1, TMF1, ZCCHC7, MT-ND2, SEM1, EIF4A2, GRN, NGLY1, FAM53C, CCT6A, SYNJ2, MFAP4, PSMB2, RSRP1, BHLHE40, CAVIN1, CYP1B1, RNMT, SCARB2, HSP90AB1, NME1, IFI27, RAMP1, NDRG1, CALD1, HLA-B, TMEM147, MPHOSPH6, PRRX1, EIF5, CYC1, ITPRID2, CBX5, PURB, GPX7, PFDN2, S100A14, GOLGA2, CDKN2AIP, CCL2, SERF2, CD63, EIF2AK2, WNT5A, COPA, KDM2A, PLXNA3, FOXO3, TXNDC12, CIC, HSP90AA1, RPL28, PHF3, GPAA1, REL, MAP1B, TWIST1, KHDC4, ATP5F1D, KMT2C, IGFBP4, ACSL4, NQO1, BIN1, OAZ1, HSPA8, SLC16A1, MT-CO2, PHB2, SPTSSA, RPL24, CSDE1, PET100, BIRC3, DHRS3, CDCP1, SUMO1, NEU1, RTRAF, BTG1, SAMD8, ATP2A2, CHMP2A, DNAJB4, SPTBN1, DNAJB6, GNAI3, SDF4, NDUFB2, RTN2, RBX1, SPTY2D1, CARD16, PSMB6, EML1, PLSCR1, PCBP1, CUEDC2, TMEM179B, CRELD1, PSMA3, NET1, PPIC, OAS2, PLK2, PUF60, PFKP, HMGN3, GSTK1, POLR3D, NEDD4L, DNM1, YWHAG, ITM2B, C1QBP, TNC, CTSA, RPS20, TAP1, FLRT2, TNFRSF11B, IFITM2, PEA15, COL6A3, AGPAT5, TIMM13, SLC3A2, CBX4, EIF3I, UCHL1, PGM3, H2AC25, FAM133B, ELOB, METRN, LAPTM4A, MT-ND4, SBNO1, RPL37, ATOX1, KDELR1, TRA2A, EPM2AIP1, TUBB, TXNDC9, COL14A1, ALDOA, H3-3A, RPL7, PSMC4, NDUFA13, CHD9, HBEGF, TRIP10, PTBP1, PTBP3, IER5, HGF, CHML, RAB21, HELZ, GBP1, YIPF5, TUBA4A, WFDC2, CD320, CTSF, PPIF, CLU, SNRPG, MFAP2, RNH1, PCOLCE, SSR4, SNRNP200, SQSTM1, NDUFB1, AREG, SELENOM, ATP5MJ, KRT19, RARRES2, CSNK2A1, EDNRA, LYSMD3, LNPK, MT1E, ARL5B, BRI3, RCAN1, HSPA1B, C1orf122, DEDD2, MPG, MICOS13, SEC22B, COL8A1, HERC5, SP100, WAC, EMILIN1, LSM4, PDE10A, NPEPPS, POFUT4, OSER1, TNFAIP3, DDOST, MKNK2, TMEM9, PYCARD, ATF3, LDAF1, KLF6, STARD13, POLG2, MDH1, GOLGA3, POU2F2, HYCC1, PJA2, TIMP1, HILPDA, RPS28, UGP2, SRSF6, GHITM, RARRES1, EREG, PDLIM2, TSC1, PDHB, HTRA1, ANXA7, MINDY2, FGF2, DAZAP2, ISOC2, LMAN2, MDH2, SEC24D, SMAD3, FABP5, CADM1, LSM10, EVA1B, NAP1L1, IQGAP1, EIF2S2, MYH9, STK17B, FKBP2, NUFIP2, NEDD8, MAP3K2, ARLN, BNIP3L, FLNB, GPI, B3GAT3, ECH1, CRELD2, KDM6B, EMC3, MXD1, MORC3, TMEM119, NABP1, BST2, CAVIN3, IVNS1ABP, MMP14, EPHX1, SH3YL1, LAMB2, MYSM1, POLR2M, NBEAL1, SAA1, PTPN12, PARP9, TNFAIP8, ISLR, FN1, FNDC3A, INSIG1, SLC36A4, ERN1, MMP3, NAT14, KIAA1191, NUCB1, IFRD1, SLC2A1, PSMB1, COX14, CDKN1C, TMED10, CUTA, ARID5B, DSP, JUN, ATP5MG, STUB1, PCBP2, ZBTB7A, SCPEP1, RCN1, BBLN, LONP1, SEC11A, MAFG, NPC2, BANF1, CD81, DAPK3, PAM, UBXN7, FBLN1, MRPL57, MTF2, OSBPL8, NSD3, RGCC, IL1A, DENR, UBE2L3, LMO4, PSMB9, CACYBP, SFXN3, CCNL1, ERO1B, AKAP12, ARMCX3, PRDM1, DYNLT1, CST3, KLHL5, ELF3, DDX60L, ZNF148, OCIAD1, ZFP36, MSRB2, RNASET2, P4HA1, UBAP2, TXNIP, CCNG2, PDE4B, KLF9, PRKDC, CFDP1, ST13, ZNF593, TNIP1, TENT5C, DUSP5, CXCL8, PMM2, MAFB, HMGB1, PROCR, NBDY, MME, BGN, TMEM263, TMEM50A, MX1, MRPL13, ATP2B4, IFIT1, VPS4B, FOSL2, BLOC1S6, VPS28, TREM1, PLAGL1
